Paper: PMC9009492
Source: Rummagene, which extracts columns of genes from supplementary tables. Genes are given as human symbols even where the study used another organism, and not in the table's order.

Column: 12885_2022_Article_9528.nxml--Gene_name
Caption: Of the **2**  PRM identification of APOA1 downstream proteins involved in platinum-based chemotherapy resistance in cervical cancerCCN1DCTN3C3APOA1APOEAHSGALBAFPGCLTFFTH1SOD2THBS1KRT19TOP2AF3JUPMUC1H1-5PRM2SERPINB5STAT1CDKN2ACD81B2MRAC1TNFAIP2SLC1A5NDRG1
Genes (29): AFP, AHSG, ALB, APOA1, APOE, B2M, C3, CCN1, CD81, CDKN2A, DCTN3, F3, FTH1, GC, H1-5, JUP, KRT19, LTF, MUC1, NDRG1, PRM2, RAC1, SERPINB5, SLC1A5, SOD2, STAT1, THBS1, TNFAIP2, TOP2A
